Source: Rummagene, which extracts columns of genes from supplementary tables. Genes are given as human symbols even where the study used another organism, and not in the table's order.

Genes (5): NOX4 GAPDH IL6 IL1B TNF
Column: JIR2021-5151168.nxml--Gene

Paper: PMC8575640
